Paper: PMC9913335
Source: Rummagene, which extracts columns of genes from supplementary tables. Genes are given as human symbols even where the study used another organism, and not in the table's order.

Column: animals-13-00422.nxml--Farm_Code
Caption: treated the entire herd and eight used targeted selective treatment mostly based on FAMACHA (**Table 2**)  Anthelmintic treatment management by farmers and fecal egg counts (FEC) of gastrointestinal nematodes. N.A., not availableF1F2F3F4F5F6F7F8F9F11F10F12F13F14F15F16F17
Genes (10): ATP5PF, F10, F11, F12, F2, F3, F5, F7, F8, F9
